Paper: PMC5517520 (part 9 of 64)
Source: Rummagene, which extracts columns of genes from supplementary tables. Genes are given as human symbols even where the study used another organism, and not in the table's order.

Column: 41598_2017_5960_MOESM5_ESM.xlsx-Supplementary_Table_5-Unnamed_32
Caption: (PKSP) search to identify novel putative substrates of these kinases. The resulting search produced 1234**5**  Supplementary Table 5
Genes (1525): AGAP2, NRBP1, ARMC5, MAG, PABIR1, UBA1, ZSWIM6, TMEM132C, OTOG, CSPG4, OBI1, AZU1, XRCC5, CDC123, PAX3, EXOSC6, CCDC80, RRAS2, COBL, GRK7, ZC3H18, ST8SIA1, NAXD, MAGED2, CROCC, TLN2, SCAMP3, ABCA13, ARAP3, IL11RA, PRR23A, SNTA1, PRPH, BRAT1, PRRT4, NRP2, DNAAF8, SKOR1, BEND4, MICB, IRAG1, RGMB, COPS7B, ORAI3, TMEM177, TAF4, THPO, ASB1, INPP5F, PSMD8, SACK1C, ADAMTS19, SATB1, BARD1, ROBO3, GIT2, TTLL4, C11orf96, GRIPAP1, EPN1, MLIP, ELF4, GLCE, ZNF408, SLC67A2, MAGEB2, KLK6, TBCD, GABPA, CDC42EP1, C11orf98, HIVEP3, PDZD2, MICAL3, LTN1, TAF9, NRG1, DAND5, PHLPP2, NEK10, TMCC1, CHST7, SATL1, SOX15, ACTN3, CLIP3, DIDO1, DMD, DCDC2B, USP36, CARNMT1, DISC1, GMCL2, SYTL2, TMEM74, RBL1, DDX42, HDAC4, INO80C, CCDC88B, LACRT, RGPD6, INTS6, MYH9, MYO1E, NOL8, SALL3, CXXC4, INSC, ARHGAP32, STRADA, SNTB2, PDE4D, SIPA1L3, SLC15A3, USP34, AVEN, PLA2G15, MAP7, DUSP7, MAGEB3, HEY2, NCKAP5, STX16, PKDREJ, TM7SF2, NCKAP5L, BHLHE40, CHMP2B, DYNC2H1, KAT2B, GGCX, LRP8, RGPD8, RBFOX1, YEATS2, SNAP47, ZFHX2, SYN3, OBSCN, PLEKHN1, FMN2, PSD4, CFDP1, KSR1, CENPF, PROB1, MUC4, CDK17, VARS1, VPS33A, HDAC9, C1orf56, ESYT2, TADA1, APLP2, IBSP, DIPK2A, ESAM, AMH, MINDY4, FAT4, CDC42BPA, ATP11C, APPL2, PPARGC1A, SPECC1L, STAB1, ZNF318, KCNE5, CCL23, RNPS1, KRT79, SLAIN1, DOK3, PGA4, GTF3C1, KNDC1, FAM131C, ATRN, CHST11, PLIN3, RGPD2, TMEM132E, THSD7A, ARPP21, MFSD6L, TTC39C, H2AC11, IL40, CGN, HNF1A, ADCY5, JPH4, LRIG1, ARHGEF10L, GPAM, OSTN, TET2, LOXL1, ASXL3, ZBTB21, RPL17-C18orf32, ERN1, SRCAP, SLC46A2, ABCG1, ICAM5, IGFN1, ABHD12, FKBP15, ARHGAP31, GRM2, CHAMP1, ACE, ULK3, GRID2IP, TENT5C, NHLRC1, ATL2, PDLIM7, HIPK1, KANSL3, CCNB3, KCNT1, NSG2, RAB3GAP1, FCGRT, SNX9, ABCA10, IARS2, SGCB, MIIP, SACK1G, GPR179, FHL1, PLEKHH2, SPATA16, EPB41L3, MEF2C, YLPM1, CSRNP3, DNM1L, MACROD1, GBGT1, ADAMTS16, ANO8, PPRC1, GLUD2, TCF7L1, LY6K, FAM53C, C19orf47, VASH1, FJX1, ZDHHC1, SASH3, MYO9B, ACD, RELCH, NANOS1, CD93, NUMB, AP1G2, AMOTL2, DNMT3B, ZFTA, PARP12, ZFP91, EIF4G3, SLC35A2, TPBGL, RCSD1, SPATA21, ZNF827, TMEM26, JPH3, PHRF1, PDZRN4, OTOF, AFF3, PTGER3, KIF13B, KRTCAP3, STAT5B, LACTBL1, ENTREP1, CABIN1, MAP2, DELE1, COL12A1, PPP1R3E, TOM1, MYO7A, LDB2, NPHS1, PRDM10, SGIP1, MAGEA1, E2F2, SATB2, PTBP2, TRPM2, CYB561D2, PARM1, RNF126, HDAC5, KCNJ16, PCCB, MEPCE, GARIN5B, SGSH, NEFH, ADGRL2, WIPI1, NOVA2, FGFBP2, HMGXB4, PTBP1, MRPL10, GATA2, SUN1, DNAJC13, PRDM11, CLCNKB, CHRNA3, RPP25, IL34, SELENON, NR4A3, AEBP2, LTB4R2, TNS2, PIAS4, ZNF319, BOD1L1, MOBP, PHF21B, CEP164, RAPGEF1, CCDC59, RB1CC1, MCM2, DHX33, SLC35D3, KCNH6, MYH15, ENOX2, RUNDC1, IFITM2, AATF, KCNN2, SLC12A2, KCND1, NAGLU, ERVV-1, TNMD, MKNK2, DENND2A, M6PR, TGFBR3L, PRR18, PDE8B, C4B_2, PDHX, CLDN5, BAX, MYO16, AGRN, CTIF, ADPRHL1, CA11, NNAT, GDF7, PRRC2C, NUMBL, GAP43, KCNH4, HIF3A, KDF1, SYNE1, TRIP10, PEAK3, PICALM, ZNF185, NUP210, TXNRD3, MYOM1, LMNB2, TBL1X, DEFA6, FLT3, WDFY4, TOMM20, METRN, PKD1L2, SPEM2, ALDH1L1, HELZ, LLGL2, DISP2, CREBBP, MAML2, AOPEP, WWC2, FLNC, TMPRSS13, KCNS1, EPRS1, CASR, ESYT1, DCLRE1B, ECPAS, MOCS3, NFATC1, PPP1R10, TMEM74B, CFAP95, STRBP, ESRRA, ASPRV1, DENND1B, STK38L, STIM1, ELFN1, LEO1, LRRC37B, POU6F1, RAB11FIP1, HEATR5B, ANK2, MTCL2, NR4A1, CECR2, LRRC28, MRPL2, NOS1, DRP2, LURAP1, PKP2, TRDMT1, KIAA1549L, SPTAN1, SCN10A, DPP9, TMEM200C, ABCD1, AMBRA1, JADE1, SLC12A9, LTBP2, TRMT2A, ZMYM6, ELP2, EIF4G1, NCAPD2, NAP1L4, TMEM131, ZNF300, ZNF462, STXBP4, ADGRL3, FMNL2, EP400, MUC5AC, POLH, NAA30, HMCN2, TSC22D2, DYRK2, STK39, STX1A, SFI1, MAP3K15, TFAP2A, PNMA6A, WDHD1, PRKD3, ZNF644, C4B, FOXC1, GPR26, MORC2, ABCA12, COMMD4, MAGI2, NUF2, KANSL1, ANKIB1, TBX2, PLCH1, RASA2, CLIP1, MAGOHB, IRF2BPL, SPO11, ZNF692, OR10G2, GAL3ST3, CELSR3, CRYGC, MRPS35, SF1, INAVA, CFAP74, SLC52A2, GSTM1, ZNF683, MYH11, LRRC72, HRH2, FICD, SEMA7A, ACAP1, DHX29, CPED1, DCDC2C, C1QTNF5, SPAG8, VSIG10, CFAP46, EXPH5, MTX1, SLC38A5, SYT13, SPTBN5, CDC37L1, TRPC6, PLAC9, PER3, TMEM219, KCNA5, IHO1, HEXD, ITGAX, CACNA1H, NEO1, MPRIP, SH2D4A, DEPDC1B, SPTSSB, TBC1D10B, KMT2A, BICDL1, CEP170, HMGN1, CYC1, SREBF1, DNAAF1, TRMT5, TNRC18, TIAM2, NTAN1, LIPT2, MTERF4, GRIN2B, SORCS2, SPOCD1, TSEN54, S100A1, SORL1, TLE5, SPATA31F3, DNAAF5, RIMS3, NAA38, RNF225, CPZ, C6orf132, ASH2L, ZMYND8, SLC67A1, UMODL1, DHX8, P3H1, AIFM1, PATL2, KIAA1210, GBX1, YTHDF2, NCAN, OTUD7A, TPD52, SMARCA2, PRSS56, NECTIN4, INO80, ST8SIA6, DOCK6, PLEKHG5, PRX, LRRC8E, KLHDC7B, HUWE1, KASH5, KCTD13, HOXA11, RAPGEF3, PPP1CA, CNTFR, TNIP1, PRMT7, AKNA, PPIP5K2, RAX, NOTO, ATAD2B, UBXN8, CDK11B, CHTF8, TBX3, NLRP1, GSE1, RBM14, FERMT3, CD6, ASPSCR1, HCN3, CRTC2, CRACR2B, FSIP2, HPSE2, DOP1B, CTDP1, SIGLEC1, CRY1, AGAP1, MPDZ, HUS1B, FRG2, CNTRL, KCNK4, RGS22, HIPK3, KANK2, MLLT1, KDM1A, OSGIN2, USP43, CEP170B, NCOR1, TRIM28, WASHC2C, ADM, BRCA1, KLF13, MDFIC, PCNT, TMEM214, ASB9, DDN, ZC3H3, SIAH3, NBEAL1, LAT, PREPL, KIFC2, ABL1, KRT76, IL4R, FH, MTUS2, TOMM40, PNPLA1, KATNA1, ITSN1, PASD1, ZP2, RERE, IL17RD, PSMD4, MARK2, CCL19, LLGL1, SFXN5, TRPV4, PRSS8, GEMIN5, LIMCH1, OSBPL6, DNAH1, ADAMTS2, SLC7A3, IRS1, DCTN1, BMPER, CENPO, IRGQ, ZSWIM8, CNOT8, SCRT1, TONSL, RNF149, PPAN, RERG, PKD1, CFAP77, TRAF3, OBP2B, SLC7A8, HOXB1, PPAN-P2RY11, LFNG, STMND1, ZNF648, MORF4L2, ADGRF3, CORO7, SLC23A2, KCNT2, CHFR, KAT7, SEC14L2, RPRD2, PRR36, NUMA1, PPM1H, GSTM5, CWC25, RASAL1, MST1, PHF20, HGSNAT, DRC2, UQCRC2, RDM1, TMEM158, SLC39A3, DDX28, UNC119B, ADGRL1, TMX2, CCDC71L, KMT2B, LYPD1, MYBPC1, NSD2, LYL1, SOWAHB, TRABD2A, RINL, ERC2, MINDY3, CLSTN1, GSTCD, RAB17, GPRIN1, STXBP2, VSTM2B, RTKN, MRM3, RAD54L2, PHF1, SSTR3, SPTBN2, ANKRD28, ESPN, SAMD1, LRRC8C, CNTNAP5, SNURF, MYO3A, SCNM1, CPSF6, KIAA1755, POMT2, LAPTM4B, ALB, POU6F2, ZNF703, TNRC6A, KNL1, RGPD5, KIDINS220, RBBP8NL, FRMPD2, PPP6R3, CBLL2, BAZ1B, KLK11, TEX15, AKIRIN2, MYRFL, VPS13D, SH3YL1, TRMT6, ZNF143, RIN2, MPP3, UBN1, ZNF503, CNDP2, NOL6, PSTPIP1, CASS4, NFASC, PDPN, TCFL5, SLCO3A1, PLK1, PDS5A, ZNF394, CIROZ, PDF, BNIPL, GPR161, AXL, ABCC3, FRY, ANKRD6, TNRC6B, SUZ12, VWA5A, ANKRD33, EVX2, GALNT5, GAL, TLR8, MSH3, SKIL, TAS2R60, EIF4ENIF1, STK11IP, ERC1, ANKRD26, DOCK8, EPCAM, PRR23C, NFX1, UNC79, FRG2C, MUC6, PHLPP1, C4A, FAM53B, MAP4K5, NGF, SLC60A2, SCFD1, MROH6, UBXN10, POC5, FAAP100, CLEC14A, NCOA6, SASS6, BAZ2A, FAM186B, PPP4R4, LRRC7, BHLHE41, ADAMTS13, OBSL1, PDE4A, HOXA13, NF1, FNDC1, SHROOM3, HSF4, CDKN1B, SLC1A1, ORC3, SLC5A12, HMG20B, TMEM64, ARHGAP21, ZNF770, GCDH, CAMSAP3, LTA4H, SRP54, ACP3, EFNB3, ZFAT, EXOC4, LAMP1, KCNK2, SLC60A1, CDK11A, ALMS1, SLC9A7, POU2F2, RFX8, ZMYND11, KRT80, TLN1, MCIDAS, TBL1Y, USP24, KIAA1958, PRDM2, TRAPPC10, CDC40, H2AC7, FATE1, COG8, PRICKLE2, TRAF4, MICA, PRMT3, LUM, DRC7, ZSCAN10, MADCAM1, FYCO1, KLF7, RNF157, RFC5, CIC, TRIM55, RANBP1, PTPRT, CORO7-PAM16, PSMB10, GFY, AMOT, ABCB4, CASKIN2, PLEKHA4, MUC16, EMILIN1, CHRM4, SMCO1, HEPACAM2, KCNQ5, ALS2, SASH1, DOCK5, COQ6, APC2, RGS16, SFMBT1, ANKRD17, LRRC45, PPP4R1, ANOS1, IGSF22, NINL, SHKBP1, HID1, EFTUD2, IER2, MINK1, STAT5A, HTR2A, PCLO, SPTB, SNTG2, CPVL, TMPO, SVOPL, WWP1, FGD6, DLG5, NAV3, ARV1, PTBP3, PGA3, HERC2, ASNSD1, TIMM44, FLT4, TMEM41A, DNMT1, RABEP2, TRIP12, MYBBP1A, FHOD1, STK35, CCDC28A, NUP58, AK9, YBX3, EXT1, INTS1, TEX12, SLC46A3, HNRNPD, POLR2A, KCNH1, RCOR1, PMF1, C8orf74, ZBBX, LZTS3, DIPK1B, PGA5, MTOR, CDR2, SEZ6, MTSS2, NAAA, RGS9BP, CCSER1, PRPF40A, PSME4, RUNDC3A, NKX6-1, GATB, FBXL17, ARFGEF3, PTOV1, USP33, HCFC1, SLC1A2, PPIP5K1, GLYR1, FDXR, CIPC, VASN, CEP250, HS3ST4, INO80B, RPS19, EFCAB6, USP22, RGPD3, HECTD1, RAB44, ARHGAP33, BLTP3B, CASKIN1, FBXO27, MRPL34, CHD4, NECTIN3, RAB11FIP5, HES5, WT1, FGD1, EP300, PCNP, FAM184B, MLH3, RTN4R, PGLYRP2, TTC7B, LETM1, BAHCC1, PTPDC1, AMDHD1, PKP3, FLNA, NUDCD3, CCDC102A, HYDIN, TYRO3, RGPD4, GLIS3, IFITM3, SLC25A15, TIMP2, PODXL, IL12B, KL, DDX17, ADAM23, CAD, C2orf92, ICE1, LZTR1, NR4A2, ARSI, RGPD1, WWC1, EPHB1, ABCC2, PCDHB14, CTF1, OR5F1, STRC, MSL1, CRIPT, PNPLA6, CCDC120, KCNH2, RRS1, ABCB11, NFRKB, PPFIBP1, SFMBT2, GUF1, BRD8, DEDD2, FRG2B, INPP5D, RTF1, ZNF280D, IGSF10, VGLL2, NYX, CALHM6, ITIH6, KDM2B, FBXL19, SLC12A1, ARMCX4, FOXB2, GPATCH2L, SWSAP1, SLA2, WFIKKN2, ASH1L, TPR, SPACDR, HSD17B1, TRIO, CDK5RAP2, CCDC85A, EDRF1, PTK2B, HEPHL1, SMIM10L2B, HRK, CYP26B1, SYN2, EVPL, SLC4A2, ARID1B, DSP, ZRANB3, INTS12, TPCN1, DOCK1, ZNF174, FSCN1, MAP4, ADGRA1, TET3, CRX, DACH2, PRDM8, DNAL4, ARHGEF17, PUM2, CEP57, SOX6, KIFC1, NPAP1, LSM11, DCBLD1, DDX60, MRM2, RUNX2, PTPRG, PCDH9, PDE4B, CELSR2, NIT2, DNM3, CARD14, ARHGEF10, ABCB5, EPB42, SRF, MTCL3, CCDC40, UBR5, C1RL, TMEM266, RIMS2, DDR1, CPA2, CYBA, ZNF592, ANKRD53, TRIM16, ZNF280C, UTS2B, RHOT1, SCNN1D, ADORA2A, GIPC1, ATMIN, SLC25A47, TMX1, SCUBE1, GMNC, USF3, MAMLD1, GATA5, MAP10, IDUA, CNOT12, FRMD5, FGF3, DCPH1, APC, PROSER2, SYN1, IKBKE, TRRAP, C1QBP, ZNF608, STK40, KLHL8, CYP2S1, MAP1S, VPS45, PKHD1, IL10RA, PLA2G4A, RFTN1, CPQ, USP49, BARHL1, NLRP10, TRUB1, KLF2, UNC80, RXFP3, HLA-C, SLC25A24, TLCD3B, ATG16L1, PCNX3, VEGFA, TDRD5, GDF15, HYCC1, SLC9A8, ATF7IP, RIF1, RFX1, ABCA7, ATP6V0A2, GPR153, CCNL1, H2AC4, SLC6A6, PKD2L1, SSC5D, MIDN, CCDC107, SECISBP2L, BUB1, PANK2, GLI1, SPEG, BEST1, MN1, CDCA5, RPLP0, IGDCC3, SERGEF, KRT20, CHSY1, SEC31B, MAGEF1, CAND2, UBAC1, DCX, ATRIP, USP31, RYR2, IGSF9, GON4L, YY1AP1, TATDN2, PDCD10, DNAJC21, CEP63, KRT73, TTC7A, VPS13B, PRKD2, BFSP2, SLC25A33, TRIM64C, MAML3, C16orf96, SMIM10L2A, CFAP91, SLC4A1AP, RAPGEF5, ZAP70, IRF2BP2, PCNX1, APOB, HDAC7, TOGARAM2, PSPH, HES6, SYCP3, SH3RF3, TAS1R1, SDC3, ITGA5, PDZD7, SACK1A, TARS3, ZNF667, MAGI1, TBC1D32, TTN, ANKRD12, HELZ2, SLC49A3, MKRN1, SYDE1, NRG3, JSRP1, HECW2, PRAM1, CCDC171, GCNA, PLIN1, CACFD1, UNC5A, SLC16A10, CDC25B, CIZ1, CLASP2, CRTAC1, UBE2N, LTBP4, EPB41L4B, RIPOR2, STRA8, ZNF345, SMC5, MEX3B, ZNF672, MUC12, ATP5F1A, TLR10, HTT, ENTPD6, MUSK, PKLR, TSNAXIP1, LYSMD4, GLI4, TRHDE, ZKSCAN8, PIAS1, EPHB6, HOOK2, GLT1D1, FLRT1, KLHL38, SBNO2, PHF2, WRNIP1, MUC5B, SF3B1, SSH3, GPR88, BSCL2, ZNF512B, CD7, POMGNT2, R3HDM2, DUSP15, MICU3, ANGPT4, PHF21A, UBXN2A, FMNL3, TNRC6C, ZFHX3, CLN3, SCN1A, RPUSD1, A2M, PLK4, IL1RAPL1, CHST14, DTD2, KCNQ2, ATAD2, APBB2, KCNJ8, COL5A1, SLC39A4, NT5DC3, OLIG2, KCNJ11, ODAD4, SKOR2, BTNL2, ESPNL, HARBI1, HDLBP, SPIRE2, EVC2, GRIK5, ZSCAN25, ARNT2, NDUFB2, REPS2, BLTP2, F10, B3GALT5, CEP112, DCLK1, GSAP, R3HDM1, MATR3, UBTFL1, LRRC49, TSHZ3, SRSF11, RASGRP3, ACP2, STAT3, CHRND, MTMR7, PLIN5, HEATR6, LRRC58, C10orf71, EGFR, EPS8, WAC, MACF1, MUC19, ERVV-2, SDHA, UBQLN2, SMARCA4, PTMA, CASP8AP2, MARCKS, SYNGAP1, MFGE8, ADRB1, LINGO3, ZBTB37, FRYL, INSL4, SEC16A, RBFOX2, HJURP, KCTD3, SCAF8, SARM1, ZNF384, PROSER1, KLHL10, FRMD4A, SDAD1, SALL2, BRICD5, TANC1, CX3CL1, BARHL2, ZC3H4, SHISA6, TTC3, MYH10, TBC1D5, RABGAP1L, FAT2, NUDT14, BCL2L12, SLC27A3, SLC10A3, WIPF1, PIK3CB, ZGPAT, NLRC5, KBTBD7, FGF4, SPATA31H1, SPEF2, GPR6, ARHGEF11, TNC, SLC25A2, HEATR5A, SARDH, PLEC, CCDC177, H2AC12, CRB2, NKX3-1, TMEM176A, CNKSR1, SRRM1, CWF19L2, NUDCD2, SHC1, RIMS1, DBP, EIF4B, CROCC2, EPN2, CLCNKA, WHRN, VAX1, SEPTIN4, ILDR1, PATJ, ETHE1, RASGRP2, ZBTB7B, DDX53, PKM, PRR14L, ASXL2, ATRX, H2AC14, GSN, SEC14L1, PHF20L1, CCDC68, MYCBP2, THAP8, DIP2B, KIF7, ADAMTS4, ABCC11, ESPL1, EPPK1, TOP6BL, KCTD19, BNC1, RNF111, MMP11, POU4F1, NUDT16, ARHGAP23, NRDE2, SRRM2

Column: 41598_2017_5960_MOESM5_ESM.xlsx-Supplementary_Table_5-Unnamed_33
Caption: (PKSP) search to identify novel putative substrates of these kinases. The resulting search produced 1234**5**  Supplementary Table 5
Genes (10): TNC, HSP90AA1, LGR5, HSP90AB1, HMGXB3, PRKCG, RASGRP4, OXER1, NAGPA, EIF4G3

Column: 41598_2017_5960_MOESM5_ESM.xlsx-Supplementary_Table_5-Unnamed_34
Caption: (PKSP) search to identify novel putative substrates of these kinases. The resulting search produced 1234**5**  Supplementary Table 5
Genes (1699): NKX2-8, SH3RF1, IQSEC2, SCN1A, ATRIP, ARHGAP23, STAT5B, PLEC, TCOF1, MYH2, CEBPB, ACTL9, RFFL, POLK, ELFN1, USP10, UBTF, NLRC5, FBLN2, CFAP44, ARHGAP15, PRICKLE1, ZNF737, LZTS3, PTK2, DACT1, EIF2AK3, GTF2IRD1, NRDE2, ITGA5, PRR14L, CWC22, CACNG5, OLIG2, NR1D1, RFX7, ENTREP3, NOSTRIN, GPSM3, PCNX2, KBTBD6, CCDC15, COL3A1, ZNF683, DCDC1, ZDBF2, MYH15, NPAS1, FGD5, AKAP17A, MED1, CENPN, ZKSCAN1, RGL2, FOSL1, KRT24, UBR4, ZNF318, SRRM4, NUP188, RIMBP2, ARMC3, ARHGEF38, ZBED6, FAM47A, MAP4K1, PRRC2C, TTLL4, EPG5, TEX14, FAM227B, LYSMD2, RPS6KA2, MEX3A, CIRSR, PCDHB9, PNN, OR2L8, ACTC1, ARID4B, THAP4, JPH3, GPBAR1, CCDC18, RIPK4, KLF4, PAPOLG, FRYL, TSC22D1, BTNL2, SEC14L5, SRRM5, NPAS3, DOCK7, MKI67, SH2B2, SUPT16H, CKAP4, ABCC3, MSN, NUAK1, PKN1, ADAM12, UBAP1L, SLC22A6, SORBS2, KCNB2, SMARCA4, FFAR4, CDH3, ATG2B, GTF2E2, RTF1, CSPG4, ANKS3, ARHGEF6, LUZP1, MAGEC1, DNAH9, QPCT, TSPYL2, SLC35D1, PSMD6, ONECUT3, STAR, TBX22, WDR91, ATF7IP, TUBGCP6, ZNF638, KIFC1, FHOD3, KCNB1, BRPF1, RMDN2, MYO9A, EME1, ADRA1D, MUC5B, SETD5, LRIG2, MYOT, TPR, GPR179, BICC1, TDRD5, OSBPL7, ADGRB2, STAG3, FAM186B, ZCCHC10, ZNF703, PPRC1, AMBRA1, GPX3, EIF3A, CACNG7, CTNNA3, RNPS1, CENPF, PHKA1, MAGEB4, HECTD1, NACAD, ARID1A, IFT81, SPTB, FLG, DMXL1, NBEA, HERC1, RFC1, GOLGB1, SLF2, PHLDB2, BIN2, CTNND2, EMID1, BRD2, GSDME, MISP, GPATCH1, CCDC197, SYTL1, AP4M1, PLPPR3, PRPS1L1, CWC25, KCNH6, ZC2HC1C, RIPK2, MICALL1, VIRMA, FLAD1, CACNA1H, SETD1A, ABCA13, SRRM1, XPOT, SDAD1, SLC4A11, MREG, FBN3, MACC1, CACNA2D2, TMEM9B, TSC1, CLK2, PCDHB11, SHROOM3, PCDHB7, HOXA3, TEKT3, SPATA20, AP3B1, CLU, P2RY4, CCNT2, ZNF608, APC2, NKX6-1, MAP4K3, ARPP21, KNSTRN, MADD, AMDHD1, DUS3L, RPAP3, HTATSF1, JOSD1, SRP72, RASIP1, FRMPD4, TBX3, TACC2, ADRM1, RNF126, CYREN, TAGAP, NRG3, ATAD3A, HSFY1, SQSTM1, HDC, TRIM41, ADAM32, CAVIN4, TBC1D22A, C1orf52, GOLGA7B, RNF20, CFAP70, SGO2, DENND4B, NOAZFP, ALPK3, PTPDC1, USP43, LRTOMT, PDE1A, HOXD13, WNK2, PNPLA1, SNX13, GJA1, STAG2, DECR1, CBX2, NCAPG, CDK13, MYO15B, BTNL9, MTSS1, TAF1L, MAG, OR2L3, GPBP1L1, BRAF, KDM6B, ARMH3, ABCG5, DNMBP, VARS2, ERN2, VAV2, ZRANB2, PHF20L1, EMILIN1, C1orf198, ABRAXAS1, NGDN, C1orf116, SLC2A3, EHBP1, CHD4, BLOC1S3, AMIGO3, KIF5A, C2CD5, SMG1, RYR1, PRPS2, KRT8, LAMA4, RP1, ITGB1BP1, DMRTC2, COL6A3, SPAG9, POU2F2, C1orf185, URB2, BUB1, SHISA6, ZHX1, C5orf34, NRXN3, CLSPN, KCNA2, RIPOR1, SLC37A3, CHD9, TAB1, CLEC4G, LENG8, RNF168, TNN, PTPN7, EGR1, NHS, PCBP1, DRD3, SLC49A3, VPS51, MALT1, LDLRAD3, ZNF687, NINL, ERF, RCE1, ASB6, HOXD4, SCYL1, UNC93B1, PDC, ZNF865, LZTS2, LRRIQ1, NLRP3, ANKRD27, MDN1, SSC5D, ELF2, ARVCF, PRDM2, DSN1, MAST1, CACTIN, ANK3, ZRSR2, RSRP1, NF1, GLI3, SPTBN5, C11orf86, MAGEA10, SLC7A3, FAT2, HOOK3, ZEB2, ACACA, ZNF442, EDC3, E2F3, SAP130, RBM44, TRIP12, DCPH1, TSHZ3, ARHGEF4, KIF4A, KIF22, EML2, CEP164, MICAL2, ATXN7L2, SHANK1, BCLAF1, MED24, USP37, TLE2, CNTNAP2, DENND4A, SYNRG, UBAP2, THRAP3, MRTFA, ATAD3B, CNTNAP3B, SKIC8, PHLPP2, FAM90A7, IKBKE, PRAMEF13, IRS2, KCNN2, GAS2L2, CCDC92, ZNF503, MLLT3, SPEG, NEFL, CAND1, PHF24, NSUN7, STK35, CACNA1A, MARS2, MAST3, PLEKHA4, DCAF5, WDR87, ARFGEF1, WHRN, MB21D2, ERAL1, CHPF, GPRASP1, CBX3, OPN4, SLC34A2, LLPH, TOPAZ1, ZBTB4, CDK11B, MYRIP, SLC4A4, UNC13B, MAT2A, GATB, SLX4, CTAGE1, ARHGEF11, ARFGEF2, MAP2, MCTP1, EAF2, FOXI3, RUNX1T1, ARHGAP32, SYNJ2, CDH11, LPIN3, CSRNP1, RRBP1, OXGR1, TRIL, SKIC3, C4BPA, IPO13, PCBP4, STRA8, CDKN2AIP, MPPE1, SPATS1, CCDC66, DCAF12L2, TMEM67, RASGRP2, SPEN, HCN4, BFSP2, KISS1, SYNE2, TRIO, TUFT1, CEP350, ATXN7, AP3B2, PLCH2, INTS1, BAZ1B, ROR1, SUSD1, CSRNP2, FGF5, LPAR5, CHML, OASL, CIITA, LRIG1, MED19, SLMAP, DRC7, EMD, RASAL3, SRSF2, IHO1, VSX1, ST8SIA1, PKHD1L1, FIGN, RDX, EVI5L, EEIG1, CDK5RAP2, DBNDD1, SYNE3, MUC20, ZDHHC7, ZMYM4, KNDC1, OAS1, NCBP3, HSPA5, SALL1, APOB, BMAL2, OR1J4, MYH1, CASS4, CLASRP, BRD9, DENND6A, GPR87, BCL6B, NRG2, HJURP, STAT5A, EIF4G1, CHST12, PPFIA3, PRR13, LRRC47, TRNP1, MEX3C, MAGI2, CEP162, RAD52, BICRA, CCDC170, MARCKSL1, GPR39, ZFHX2, LMNTD2, DDX49, GSE1, SP8, SHB, ASAH2B, IQUB, GPR153, CACNG8, WWC2, LTB, MED12L, ACAD9, ZC3H6, DISC1, BRD4, AFF2, FAM13A, ASPSCR1, PCDHB8, SYTL2, CLDN7, ROBO4, SNAPC4, POU2AF1, FBXL19, HEG1, DST, ESYT2, HSD17B8, ATF5, POU4F2, HROB, SIPA1L1, VPS45, SRC, OLIG3, DOK7, ADGRA3, HYAL3, IRAK1, ARHGEF2, CGN, FAM193B, CRACDL, SMARCA2, CUL7, ANKS6, RPRD2, STAC2, SNED1, LMNB1, DENND1B, CEP43, SETD1B, ATP6V0D1, PEX12, ZDHHC8, PRRG3, JSRP1, PHC1, TTF2, ZNF106, SNW1, FAM47C, LIMD1, MRE11, DDX3X, HIPK3, CTDSP2, NAV3, INS-IGF2, GRAMD1A, PAK5, CCDC62, TTLL7, ERICH3, ALDH3B1, NBPF3, SYDE1, CDK11A, PITPNM2, RALGPS2, NKTR, REM2, SEMA6B, ZC3H18, MIA3, LRFN2, ANGPTL3, BHLHE22, CDHR2, CEP250, FGD6, ATF6B, GAL3ST3, APPL1, HSF2, MUC6, PIAS4, CREBBP, AMMECR1, KTN1, SEPTIN4, NHSL3, PKP3, HK3, PUM2, EPS15, REXO1, MTMR7, MAN1A2, LGR5, NEIL2, BRD8, TTC6, COG1, VCF1, SLC25A33, VPS37B, SPIRE2, ING3, ALMS1, BEND7, ZSWIM6, NMT2, NUF2, KIF3B, PIF1, MED4, MIER1, IRF1, ATAD2, QSOX2, POTEE, APC, SEC14L1, FSIP2, CPAP, FGFR2, DUSP10, TENT4A, IDE, IL17A, RSF1, FAM193A, FAM90A14, SHE, NUP85, VCY, SART1, SGIP1, DNMT3B, PI4KA, MUC4, NCKAP1L, CCDC39, FSIP1, CNTN5, NLRP6, SPACA1, PPFIBP2, MIOS, GRIN2B, TTC7A, HTT, CAP2, SLC39A9, ARHGEF10, NOLC1, QSER1, PDHA2, KCNAB2, ZNF692, GCN1, MAZ, TFAP2E, FAM133A, UBE2E1, CENPH, PCDHB16, AFAP1L2, C1orf216, ZNF518A, HMMR, RALGAPA1, ADPGK, MORN2, SMCO1, VEGFD, MUC16, PDLIM2, DDB1, MYBBP1A, SLC25A20, PROSER2, RYK, WDR82, BAHCC1, EAF1, BIVM-ERCC5, JPH4, STXBP5, KREMEN2, DDX43, ERO1B, MYO5C, MLLT6, LINGO4, SLK, ZC3H3, MRPL1, MAST4, NAP1L3, ARHGAP28, NRP1, PDZD7, CASP8, USP34, UBE2E3, ADAD2, TBCC, USP24, FAM90A8, CHD2, DKC1, ZNF793, RALGDS, ZDHHC5, SENP5, ATXN7L1, ADSS1, ATP7B, DYRK1A, CYP2F1, PTPRZ1, PHACTR1, DDIAS, FDXR, HMGXB4, AJAP1, PSMA1, NDRG4, FANCC, IRS1, ONECUT2, FBRS, FCHO2, HSPG2, TMEM219, GPR158, TJAP1, STH, PCDHB12, PPFIA2, LAMA3, FAM174B, DZIP1L, SRCAP, ZNF629, TANC1, NMRAL1, DDIT4, OTOP2, CEP104, STK36, MSH6, GARIN2, WDR33, NETO1, OSBPL8, DCAF12L1, ONECUT1, CCDC171, EIF4G2, PCDHB4, GUCY1A1, DCLK3, RBM15B, PHRF1, CEP72, KIF13B, PCIF1, TAPBP, MYO1C, FRY, TAF7, STOML2, UTY, PLEKHG1, PCDHGA2, EPHA10, GUCY1A2, PACS2, CHST3, CDH19, HJV, SH3TC2, RBBP8, OAS3, KRT13, TBX1, HIRIP3, RAPH1, TRPV6, MECP2, GATD1, KIF21A, JARID2, CACNA1I, KCTD19, PCDHB5, OVCH2, SLC6A12, GASK1B, DSP, SSR3, HAUS7, CEP55, HELZ, RIN3, PHTF1, MIIP, AQP2, TRPC6, FBXL12, BCL2, PHF1, PPP1R12B, ARHGAP11A, FAM90A23, EPN3, SPOCK1, CABIN1, OBSCN, SLC22A5, PRRX2, SLFN13, GPLD1, SIRT2, E2F4, TRIM67, CAMK4, CLMN, BOD1L1, ATR, SOX4, ARAP1, CRB1, PTPRG, AFF3, PRKACB, CDR2, CHRM1, UACA, KLF2, EEPD1, PGBD4, BLTP1, NAV2, SIGLEC9, POLN, AGAP1, ACTG2, TP53BP1, PCDH15, NIPAL3, CHEK2, MED16, TMEM260, CUL4B, M6PR, RBMS2, QRICH2, MBTPS2, SLC5A3, DNER, MMRN2, MPRIP, CEP57, TECPR1, KANK1, SP4, NCKAP5, BRMS1L, PEG3, RIN2, SACK1A, CCDC27, SPATA6L, KCNU1, LONRF1, HLX, PRKD2, RAPGEF2, VCX3A, SMG5, HIVEP3, ZBBX, ADGRF1, SMG6, NOX1, HARS1, EDRF1, PTGER1, KIAA1671, FOXK1, EXOC7, DNHD1, SCHIP1, POTEJ, HERC2, RFX5, BICDL2, RYR2, DRP2, SPECC1L, PLCE1, RIMKLB, KCNMA1, BTBD10, NELFA, RANBP10, AMOTL1, AHNAK, GPRIN2, CARD8, NYNRIN, DSCAM, NUFIP2, CECR2, BMX, PRKAA1, MAP3K4, LRCH3, CTNND1, OR2L2, ZBTB21, OPRD1, DNAH10, ARTN, HOXD9, HIPK1, CARD10, LRRIQ4, KIAA1755, IRF4, FOXF2, SNAP47, TMIGD1, ZMAT2, WTIP, FNIP2, AKAP13, PRAMEF14, LRRC61, IGF1R, TCF20, MYO18A, PHLPP1, TH, LSP1, SAMD14, RGS12, TMEM131L, SOWAHA, CARMIL3, CAMSAP1, RNF19A, NOL4, PRPF40A, CRTC2, OR2L5, POTEI, ZBTB12, RIMS1, NLGN1, FAT4, CIC, SREK1, RCOR1, CASKIN1, GREB1, TPPP, POLR2F, MYO9B, TEPSIN, SOCS7, TUBGCP3, BBIP1, ZHX3, MIDEAS, ANKRD13B, ANKRD12, TTN, SP140, SPATA1, MYH7B, TYRO3, ESPL1, SETBP1, KIF3A, BRWD1, FGD4, TSPAN32, RPS6, CAPN11, GBP3, SRSF8, PDK4, FAM90A22, C7, NPHP4, PRRT4, TONSL, DCHS1, AP1M1, ADGRV1, TXNDC11, NDST4, PALM2AKAP2, AKNA, SZT2, AHDC1, MAML2, SLC2A14, APBA3, XIRP2, METTL24, RANBP1, INPP5D, SLC5A10, HCN3, IRF9, TTC34, KRTAP24-1, RLIM, NOL10, INCENP, RNF111, BEGAIN, CHIC1, JDP2, RELB, UGDH, MYCBPAP, CDK12, ARHGAP9, CGRRF1, SKI, MAP7, ZFC3H1, FAM124A, MSH4, PCDH17, KIAA1614, ST6GALNAC1, SNX15, KIAA0319, GRP, TXK, CSMD2, FNIP1, UNC80, BSN, GPR37L1, NDST3, SAFB, MCC, INTS3, PRICKLE2, EPB41L2, GALNT17, E2F5, TTC14, MEIOSIN, NRSN2, CASP2, MTMR14, MARF1, INSM2, TIAM2, MAP4K2, SCN8A, JPH2, RFX2, DCLK1, PSD2, DCLRE1A, ZC2HC1A, GLCCI1, TEAD4, RBM17, NECTIN3, C4orf50, TIGAR, RBBP8NL, ZBED8L, DMRTA1, ATXN1, DIRAS2, BRDT, C9orf152, MTSS2, BRCA2, ASTE1, MED26, LLGL1, FAM181A, PLEKHN1, CFAP97, EXOC1, BIRC6, DLGAP5, MAP3K6, CHPF2, PSD3, PRG4, NUDT16, ZNF831, TCF4, ITGAL, ANKRD17, ACTN2, FRMPD3, PRDM13, FYB1, NKAP, SRPK2, SOS2, SLC4A3, TRAPPC10, REEP1, TNKS, ZNF485, TNRC18, VCX3B, RBM7, BAD, OR13A1, CCDC102A, WWC3, EXOC3, DSC1, SRSF7, NAB1, ACTA2, SOX11, AFAP1L1, CROCC2, RAB11FIP5, FLNC, TLK1, DHRS9, FAM13B, OPRK1, ELF4, MAPRE2, CCDC57, MACROH2A2, MAGEB6B, SRPK3, GAREM2, WDR88, GAS2L1, R3HDM2, TNIK, SPATA31D1, CELA3A, UMAD1, OR6B3, JUNB, TRIM56, ZNF217, SAFB2, TMTC1, SPRED3, CES5A, ERCC5, TTC27, STK25, HYDIN, SLC47A1, NCOA7, EPHB6, WRNIP1, JCAD, DDN, SOWAHB, TEX10, SALL2, VPS35L, ZBED11, EPB42, ACTB, PDHX, ATXN2, RUNX2, ATN1, RAI1, CSMD1, C12orf43, CCDC88C, SREBF2, ARHGAP33, PSD, ILKAP, LOXL1, ARHGEF17, FILIP1L, CAMSAP2, TMF1, ATG2A, TSC22D4, RPS6KA5, CDSN, FBXO22, ACKR2, RAB34, KIF4B, SHISA2, CHDH, DAAM1, PTPRN2, HPS4, PRPS1, ZFP64, ITGA2, DICER1, KCNJ9, ACOT7, CHP1, SPATA2, THAP5, FYCO1, DHX30, EPB41, AUTS2, WDR62, GPR146, PSMD2, EIF2AK1, MIS18A, MACF1, CFAP36, BICRAL, TNMD, TRIML2, TEX2, ZNF469, KIF7, SLC5A6, GPR27, CXXC4, FPR2, RHOBTB2, MROH2B, REPS1, MUC17, TNPO2, METTL13, MAMDC2, KLF12, FARP1, MTOR, EDC4, ACTN3, NLRP9, ZFHX4, CHN2, BRD3, TEX12, GRIK1, ELAPOR2, SYT14, UBXN7, DNAJA3, CAPN15, P3H1, ITPKB, ARIH2, TMEM214, UBE2O, FAM199X, MAP3K7, UBE4A, VAX2, KCNAB3, TOPORS, DDR1, TOGARAM1, RSRC1, TLR8, IL9R, SLC22A15, DGKK, TUB, HIVEP1, TTC28, CELA3B, NEU1, SGSH, SNRK, FEZ2, TCTN2, GPRASP3, FAM133B, USB1, RIMS3, RNF157, LMNB2, POU2F1, MRTFB, ACTG1, CLSTN1, KIAA0825, DMD, PHIP, CPLANE1, CCDC120, TBC1D25, SMC3, TMEM121, KCNAB1, ZFP36L2, LAMB1, KLHL1, SUB1, RIPOR2, ARFGAP3, RPP25L, FOXN2, SH3PXD2A, ATP2B2, TMEM94, SNTA1, FAM90A10, PRKCI, CES1, LIMA1, CROCC, CMYA5, KMT2B, LOXHD1, RBM19, DEDD2, ZNF800, CACNB1, PPP2R3A, MAP1B, ZG16, RP1L1, RTN1, MRC1, FADD, CUL4A, KCNH4, LRRC8E, MAT1A, RNASEH2C, DENND4C, CELSR3, SCAF1, ACIN1, ARHGEF7, ZGPAT, CTTNBP2NL, COL20A1, MUC5AC, SRRM2, TNPO1, SDS, MEX3B, BCORL1, JHY, WASF2, DGKZ, STXBP5L, MICAL1, ZBTB1, RASGRP3, CCM2, NCAPD3, TTLL11, LEMD2, NEDD4, PCLO, MYOC, KIF1A, CNOT11, EYS, NCKAP5L, UNC13C, COQ2, PRICKLE3, ERBB3, DBN1, SLC4A9, SH2D7, PLIN4, PAM, CDY1, C11orf87, RMP64, CIMIP2B, MFAP3, LYPD8, INTS12, RAI14, NSUN5, PLEKHG3, USP50, SRSF11, MFAP3L, PDZD2, DMP1, LCOR, PACS1, SERTAD4, UTP18, FAM161A, COP1, DOCK6, EVI5, CERCAM, HDGFL2, SEBOX, TRRAP, ZNF850, ETFB, SH3BP1, SMARCAD1, MYCBP2, ZMYND8, GPR25, KDM5B, IMPDH1, USP31, ESS2, DISP2, PRMT7, ERN1, ARHGEF28, RPA1, RBM15, ZNF823, OTX1, MCM10, SLBP, DACH1, TMEM268, RPS16, FANCM, PPIG, ANKRD35, FRMD4A, SON, BRWD3, FOXC1, GCDH, LYST, IP6K1, GOLGA4, TET2, VWF, TCEANC, TNFRSF1B, ZBTB42, HIPK2, BCL9L, ACOT12, FAM90A26, SLC39A7, TARS3, MTTP, DRC1, SOS1, LARP7, PGBD5, NEURL1B, CSN2, NPAP1, C2orf81, UBA6, SYN2, SHROOM2, LURAP1L, CDC25B, RANBP17, BMERB1, NHSL1, RFXAP, NEK10, MAST2, MIER3, GLI1, C8orf48, ORMDL2, KIAA0232, PRB4, DGKD, KRT80, MTMR1, POLQ, CHL1, SAXO6, TBL3, POTEF, DTNB, COL2A1, JMJD6, CDCA7L, CENPE, FGFR1, SORCS2, NALCN, DOCK8, CAMTA2, CEP170, FLT4, NUP214, PCDHB13, IGSF10, LEPR, MLIP, PGAP1, ARID3B, ZNF554, TMEM179, IGFBP3, ZMIZ2, SPDYA, FLNA, AKAP12, EIF4G3, BRD10, DBNDD2, ZNF568, SCARF2, ODAD2, TMEM70, MAK16, RINT1, TCTN1, FARSA, CHD8, TRAM1, CCDC154, JPH1, RIMS2, TRAK1, FAM90A9, EIF4ENIF1, CETP, ZC3H4, ADAMTS1, CCDC186, ATP8B4, CNOT12, CPA5, MAD1L1, ARHGAP24, FOXD1, CCDC87, SERINC3, MCF2L, BLM, SYNE1, PATJ, PCDHB3, PCBP2, CLEC10A, RAB11FIP1, SKIC2, KANK3, WDFY4, HDAC9, KIF17, SRBD1, MTERF3, MORC1, RALGPS1, PHLDB1, TBC1D28, INSYN2B, C19orf33, DIP2B, ING4, CSF1R, PANK3, PCDHB14, IGLL5, CHKB, CLTCL1, AR, ACTA1, VPS37A, POU6F2, DDX3Y, THBS1, MALRD1, ARHGAP11B, TRIM24, ANTXR2, PCDHB6, PCDHA2, AFF4, PRAMEF1, FAM90A1, HSPB7, RTN4RL1, KMT2A, WWC1, MIA2, CCDC69, TOP3A, NAA38, GIPR, CORO7-PAM16, ARID1B, CEP126, HECW1, LPP, RILP, NFE2L1, NOP2, CCDC178, REEP5, CAMSAP3, PRPF8, MBTD1, STK33, VAPB, TMEM168, BORCS6, NOS1, CORO7, TNK1, IL18RAP, NAF1, ARL6IP4, TMEM40, NOTCH2, PDE4A, ZSWIM8, MAP3K8, NKAPD1, PCDHB10, FOCAD, RGCC, TNR, UBR5, CDH12, HECTD4, FRMD4B

Column: 41598_2017_5960_MOESM5_ESM.xlsx-Supplementary_Table_5-Unnamed_36
Caption: (PKSP) search to identify novel putative substrates of these kinases. The resulting search produced 1234**5**  Supplementary Table 5
Genes (164): PLEKHH1, MAPT, ARGLU1, TRIOBP, PRKAG3, KCTD8, TTLL4, PAK1IP1, MAP1A, MAPKBP1, TMEM131, VPS13D, CADPS2, GOLGA7B, CAMK2A, PHIP, LIPE, EPB41L1, AMOTL1, ZBTB7C, PCLO, C3orf49, ZNF608, DMWD, INPP5J, MAP3K21, WWC2, UNC80, CAMK2D, FERRY3, MADD, RPGRIP1L, ANKRD11, ZNF592, GPR107, HADH, SIPA1L3, AQP7, LAMA3, TP53BP1, EXOC6B, RIMS3, TCF7L2, POGZ, SLC2A13, ZNF177, ANKRD28, NCS1, CLINT1, DRC7, KCNH5, SPATA31E1, TNRC6C, SHANK1, PRKD2, CD14, DELE1, NAP1L3, CLEC20A, GANC, SLC71A2, KMT2A, MAP7D2, NAV2, OLFM1, RCOR1, PPFIBP2, NFATC4, SF3A3, FAM174B, ABI1, CAMK2G, HID1, AFF4, MUC16, BEGAIN, SMG5, GSX2, MAP3K7, WHRN, AKAP6, CACNB2, AP3M2, SRRM3, SCN5A, CELSR1, CSRNP3, ISCU, XRCC1, MTSS1, RGS12, SPHKAP, CEP126, TET2, TRIM29, ICA1L, PELO, RTL6, MARK3, MLXIP, FOXK1, NCAPD3, LRRC58, USP35, OTULINL, ALPK3, CHD3, SETMAR, ANKRD12, ATF7IP, RIMBP2, CYREN, GPR158, SLC38A5, RAB6C, GLCCI1, NEDD4L, WWC3, SLC24A1, NBEA, LRRC8C, GATAD2A, NVL, RYR2, PRSS48, ETNPPL, ZNF559-ZNF177, NAV3, C12orf43, COPG2, PSME4, HIPK2, RIMS2, GOLGA4, CARMIL2, ZNF34, APC, KRT76, PA2G4, HFE, C6, TRRAP, C12orf42, RALA, ZNF503, HEG1, RTF1, ABCA1, CDCP1, RAB6A, MACF1, PDE4A, NCBP1, ADGRF3, ABLIM3, CAAP1, CAMK2B, SPTAN1, ATAD2B, BRF2, JPH3, EVPL, SCN8A, FGFR3

Column: 41598_2017_5960_MOESM5_ESM.xlsx-Supplementary_Table_5-Unnamed_37
Caption: (PKSP) search to identify novel putative substrates of these kinases. The resulting search produced 1234**5**  Supplementary Table 5
Genes (33): CHD9, TGFBRAP1, ANKRD50, INTS8, TBC1D4, PLEKHA7, CDC42BPG, OCLN, CAMTA2, MPL, CAMK2D, LZTR1, NXF3, CAMK2B, PCSK9, COX7B, LGALS12, DMGDH, CAMK2G, IQSEC2, UTP14A, SHH, CKAP4, STAT1, SPTBN5, PHF14, RILPL1, BAD, ARHGEF17, MTHFS, PEX5L, DOCK9, PLPPR5
